Paper: PMC7032569
Source: Rummagene, which extracts columns of genes from supplementary tables. Genes are given as human symbols even where the study used another organism, and not in the table's order.

Column: LSA-2019-00565_TableS4.xlsx-Sheet1-Unnamed_4
Genes (29): POLA1, CREBBP, PDS5B, LYN, CDC42, PAIP1, SMURF1, THOC1, RINT1, RAB5A, MAGOH, TMED10, ARL6IP4, RPL12, NBN, NUP85, MRPL22, CLUH, VPS37A, HERC5, CDC16, SARNP, DDX20, PNKD, PHB1, DLD, FRG1, GIPC1, CHMP1A

Column: LSA-2019-00565_TableS4.xlsx-Sheet1-Unnamed_5
Genes (31): DNM1L, UQCRC1, UBR5, POLR2E, WDR36, NBN, ARHGEF2, RAB5A, RPL12, THOC1, TSFM, CHMP3, CDC42, NDUFS4, TERF2, SH3GL1, RAB9A, RPL22, XPO5, PML, IDH3G, CHMP1A, TMED9, POLA1, PC, SLC30A1, MRPS2, COG4, AP5M1, OS9, SNRPD3

Column: LSA-2019-00565_TableS4.xlsx-Sheet1-Unnamed_6
Genes (25): CHMP3, TMED10, GAK, LYN, RPL22, SUCLA2, NUTF2, MAP9, CDC16, SIRT1, CHMP7, NOL6, MRPS6, PML, RPL3, MAN2A1, SMURF1, CDC5L, SNRPF, CDC42, TERF2, TCEA1, WTAP, RINT1, MAGOH

Column: LSA-2019-00565_TableS4.xlsx-Sheet1-Unnamed_7
Genes (21): RPL3, PHB1, H3C1, CDC16, DNM1L, SRSF3, RPL38, RPL12, CDC42, NUMA1, TMED9, CHMP7, SNRPD3, SNX12, NUP85, MAGOH, RRP15, TMED10, NUDT21, VPS37A, POLR2E

Column: LSA-2019-00565_TableS4.xlsx-Sheet1-Unnamed_8
Genes (17): PLAUR, RPL7A, NUDT21, TMED9, HGS, TERF2, RPL12, CHMP1A, SNRPF, FNBP1L, HLA-A, PAPOLA, SRSF3, RPL22, AP5M1, RPL38, KLHL11

Column: LSA-2019-00565_TableS4.xlsx-Sheet1-Unnamed_9
Genes (12): UBA6, RPL22, CHMP1A, SERPINC1, RPL7A, ZRANB2, NUP85, SRSF3, RPS25, RPL3, PAPOLA, NUMA1

Column: LSA-2019-00565_TableS4.xlsx-Sheet1-Unnamed_10
Genes (9): CHMP3, RPS25, SEPTIN6, REEP3, RPL3, RPL38, SNRPD3, UBR5, SRSF3

Column: LSA-2019-00565_TableS4.xlsx-Sheet1-Unnamed_11
Genes (7): RPL7A, SNRPF, SNRPD3, SIRT1, CHMP7, RPL38, TACC3

Column: LSA-2019-00565_TableS4.xlsx-Sheet1-Unnamed_12
Genes (5): SNRPF, SLC25A4, RPL7A, RPS25, COG4

Column: LSA-2019-00565_TableS6.xlsx-Sheet1-Supplemental_Table_S6_Hallmark_gene_set_analysis_for_up-regulated_proteins_in_hypoxia_cystamine_condition_compared_to_hypoxia
Genes (56): PPAN, SLC25A4, GALNT1, PREP, CDC5L, TPD52, SRSF3, PC, SRM, ARHGEF2, SUCLA2, ATP6V1D, NUMA1, HMMR, PML, FDXR, EWSR1, ALDH1A3, TCEA1, CYB5B, SERPINC1, NUDT21, SLC1A5, AKAP13, KIF1B, ERGIC3, RPL22, H1-0, RAB5A, SLC30A1, PDS5B, NUDT4, CREBBP, KIF5C, SERPINA3, HLA-A, NDUFS4, PHB1, RAB9A, CDR2, DLD, ANLN, UQCRC1, IDH3G, CDC42, NBN, HEBP1, PXN, TACC3, SNRPD3, DNM1L, CHMP1A, TMED10, PLAUR, LYN, SLC25A3

Column: LSA-2019-00565_TableS3.xlsx-Sheet1-Unnamed_4
Genes (18): POLR2D, GCLC, RBM8A, SHMT1, CYCS, DNAJB9, ATP6V1A, CTDNEP1, DDX46, RBM6, CPOX, IPO8, ATL3, BMS1, DDX19B, ACO1, BAIAP2, GOT1

Column: LSA-2019-00565_TableS3.xlsx-Sheet1-Unnamed_5
Genes (20): DNAJC8, PRDX2, CCDC47, UCHL3, IPO9, STT3B, IDH2, LEMD3, RNPS1, CRKL, RBM8A, DLAT, GCLC, RBMS2, CYC1, ATP6V1C1, GTF2A1, IMP4, CLASP1, NUP107

Column: LSA-2019-00565_TableS3.xlsx-Sheet1-Unnamed_6
Genes (20): PRDX3, FH, S100P, NOB1, SRRT, UQCRB, SUGP2, NUP155, PHAX, GBF1, UCHL5, HTATSF1, IDH3B, SLU7, JAGN1, UBXN4, SUGP1, NUP107, CASP3, RNPS1

Column: LSA-2019-00565_TableS3.xlsx-Sheet1-Unnamed_7
Genes (16): IDH2, LMAN1, SLU7, SRRT, ZMPSTE24, CCDC47, WBP11, RALY, PRDX4, NUP155, SENP3, EXOC4, SCYL1, SUGP2, USP11, NUP50

Column: LSA-2019-00565_TableS3.xlsx-Sheet1-Unnamed_8
Genes (16): PRP4K, NUP50, SURF4, IDH3B, QSOX1, WBP11, WDR18, RBM8A, BZW2, TOR1B, SNAPC1, SRSF11, NUP107, USP22, SNX6, UBQLN2

Column: LSA-2019-00565_TableS3.xlsx-Sheet1-Unnamed_9
Genes (9): CALD1, USP8, PDHB, UBQLN2, EXOSC10, RNPS1, NUP155, WDR3, PPP2CA

Column: LSA-2019-00565_TableS3.xlsx-Sheet1-Unnamed_10
Genes (5): POLR2D, WBP11, CNN2, NUP50, SRSF11

Column: LSA-2019-00565_TableS3.xlsx-Sheet1-Unnamed_11
Genes (5): CHMP2B, CHD7, SLU7, SF3B2, SRSF11

Column: LSA-2019-00565_TableS5.xlsx-Sheet1-Supplemental_Table_S5_Hallmark_gene_set_analysis_for_up-regulated_proteins_in_hypoxia_compared_to_hypoxia_cystamine_condition
Genes (134): ABLIM1, DHPS, RRP9, S100A9, PSIP1, SHMT1, CYB5A, DFFA, PPP2R1B, GCLC, MYLK, TMPO, ECI2, BAIAP2, IFIT1, CPOX, CNN2, NFKB1, JPT1, SMC2, OPA1, POLD3, GRHPR, DLAT, PYGM, JAGN1, DSC1, KIF2C, PRKCD, TRIAP1, COX7A2, CRYAB, TIMM50, MSH2, STC1, DNAJB9, PRDX4, NUP153, CLASP1, ARL8A, MGLL, APLP1, CYP51A1, PDHB, LMAN1, EIF4E, GBF1, SMC1A, TOR1B, NFKBIB, FKBP5, PRDX3, ATP5ME, PSPH, NUP107, RELA, GNAI2, EXOSC10, DLGAP5, RAB31, NDUFA5, PGRMC1, DOCK10, IMP4, IDH2, TFAP2C, NEK7, DR1, GLA, ANPEP, EXOSC7, BCKDHA, ATP6V1C1, RRAD, CALD1, SSR3, AIMP2, CASP3, ITPA, TSPYL2, PRP4K, NUP50, USP11, MRPL15, PIN1, ME2, GOT1, NOC4L, F2, NHERF1, POLR2D, KIF2A, AK3, ITGB5, GSN, IKBKG, CAST, IDH3B, PPM1A, EXOC4, CCDC88A, CPT1A, TRIM21, SYMPK, RNMT, CXXC1, FH, CYCS, PHGDH, CLNS1A, PRDX2, BCAR1, CYC1, EXOC2, MCCC2, CDK6, IFIT2, RNPS1, PTPN14, SORD, ACOT2, CYB5R1, UCHL5, DUSP3, FKBP1A, STK39, HCCS, UQCRB, USO1, TRIO, PRIM2, QSOX1, USP8, RASAL2
